Paper: PMC4400640 (part 3 of 3)
Gene lists read by software from the paper's tables and supplementary files (Rummagene). Names were converted to human gene symbols, whatever the organism studied; row order is not kept.

Column: mmc3.xls-Suppl_Table_2E-Gene_Name_1
Caption: revealed that these selected time points corresponded to unique gene expression signatures (Figure 3A; **Table S2**)  Table S2. Related to Figure 3
Genes (91): PLAAT4 HK1 MT1X CRIPTO HS3ST3A1 BATF3 RASL11B CENPU RBM15 LCK DPEP3 MGST1 MRGPRF NME1 ST3GAL2 MX1 FGF8 TSHZ3 MAPK13 FILIP1 GNA14 PRDM14 CCDC86 ETV4 RFC2 MIX23 BCAT1 MRS2 RGMA HMGB3 TXNRD1 IL1B COL1A2 ANAPC4 HHLA2 BLM DTNA SF3A3 NUDT15 FABP5 HSPA4 CTSV POLA2 CAVIN3 ZBTB3 CACYBP HMOX1 LDHA LRAT GPR19 PARP12 CLDN10 RNF138 KBTBD8 HNRNPD CLMP ABLIM3 NIBAN1 NMU LRIG1 CRABP1 PNPO BCL11A AMD1 MND1 RABGAP1L NOCT SYT1 TRMT1 NTM CHCHD3 TNMD SALL4 CCNA1 TWIST2 TGM2 CDC25A CSF2 PIPOX PAK1 MYB COL1A1 NUP93 NNMT RPS7 ZIC3 ITPA MAD2L1 CD9 SPC25 EEF1E1

Column: mmc3.xls-Suppl_Table_2F-Gene_Name
Caption: revealed that these selected time points corresponded to unique gene expression signatures (Figure 3A; **Table S2**)  Table S2. Related to Figure 3
Genes (99): LAMC2 AGR2 PPP1R3C FGA ASIC2 PPARG ALDH3A2 SEMA3A PITX1 HAND1 CNKSR3 IGFBP2 CDH17 TF NREP SPTLC3 SLC44A3 PDGFC ITIH2 RAB38 TCIM SGK1 UGT2B11 TMEM59 SPINK1 HABP2 ABHD15 PALMD SPTSSB IGFBP5 MEP1A ALB HSPB1 FGB PBX3 SCGN TPM1 TSHZ2 LMCD1 A1CF PRSS35 RIPPLY3 SYT13 AOX1 APOC3 A2M RDH10 SLCO2B1 UGT2B7 SH3RF2 CLDN1 ESM1 BCHE DKK1 TSHZ3 FGG AHSG ELF1 EDN1 AKAP7 EFNB2 MYL7 AQP10 NCOA7 TMEM185A NUDT9 PON2 PDX1 CEACAM6 TCN1 SIPA1L2 SULT1C4 SUCLG1 HHEX POSTN UGT2B10 PTGER4 HS6ST2 PLCE1 LYPD6 SLC1A3 RAMP1 CADM1 FZD5 ADGRG1 LGALS3 HMGCS2 NUAK1 GCNT3 DUSP1 UGT3A1 IGDCC3 TM4SF4 RPL28 PRSS23 VIM LYPD6B RAP1GAP PALLD

Column: mmc3.xls-Suppl_Table_2F-Gene_Name_1
Caption: revealed that these selected time points corresponded to unique gene expression signatures (Figure 3A; **Table S2**)  Table S2. Related to Figure 3
Genes (96): SGK1 SLC44A3 PPARG SPINK1 PBX3 POSTN PDX1 IGFBP2 A2M FGB SULT1C4 LYPD6B ABHD15 MYL7 TMEM185A TSHZ2 NCOA7 CADM1 PON2 AOX1 SH3RF2 SEMA3A PRSS23 ESM1 PALLD UGT2B10 LGALS3 ADGRG1 TPM1 TCN1 CDH17 SPTLC3 A1CF TMEM59 TSHZ3 SLCO2B1 SCGN PPP1R3C ITIH2 APOC3 SUCLG1 CNKSR3 SLC1A3 ALDH3A2 FGA RDH10 UGT3A1 ELF1 TM4SF4 GCNT3 AHSG RAP1GAP HSPB1 BCHE CLDN1 MEP1A FGG LAMC2 LMCD1 RAB38 PDGFC SIPA1L2 VIM UGT2B7 IGFBP5 DKK1 CEACAM6 HAND1 ALB EFNB2 PALMD EDN1 DUSP1 HHEX PTGER4 AKAP7 PRSS35 ASIC2 RIPPLY3 HMGCS2 HABP2 IGDCC3 TF SYT13 LYPD6 HS6ST2 AQP10 PLCE1 PITX1 FZD5 AGR2 NUDT9 RAMP1 NUAK1 RPL28 UGT2B11

Column: mmc3.xls-Suppl_Table_2G-Gene_Name
Caption: revealed that these selected time points corresponded to unique gene expression signatures (Figure 3A; **Table S2**)  Table S2. Related to Figure 3
Genes (52): MRS2 GADL1 VAMP5 BCL6 ISX DUSP5 CYP2R1 IL1B FAM89A TFPI DYNC1I1 FBLN2 CNR1 PCOLCE2 KDM7A CTSV SPOCK2 PLD1 SALL4 SP5 DUSP6 SLC3A2 FAM184A DEPP1 KCNV1 HOXB2 LHX1 CA2 DOCK9 IHH RARB PPP2R5A EGFLAM SERPINF2 NMU DPP4 SLC7A8 FN1 IGSF11 EPHA4 DHRS3 BAALC KITLG TRIM27 PRKAB2 OTX2 SFRP5 PTGIS MT1X ZIC3 RPS7 GNG2

Column: mmc3.xls-Suppl_Table_2G-Gene_Name_1
Caption: revealed that these selected time points corresponded to unique gene expression signatures (Figure 3A; **Table S2**)  Table S2. Related to Figure 3
Genes (51): SLC3A2 PLD1 PPP2R5A SLC7A8 PTGIS FAM89A HOXB2 NMU BCL6 SP5 KITLG SERPINF2 DPP4 BAALC TFPI MRS2 ISX ZIC3 CA2 MT1X KCNV1 FAM184A KDM7A PRKAB2 FN1 RPS7 GADL1 DOCK9 VAMP5 TRIM27 OTX2 SPOCK2 IL1B CNR1 CTSV RARB DHRS3 DUSP6 GNG2 CYP2R1 SFRP5 FBLN2 DUSP5 EGFLAM SALL4 DYNC1I1 PCOLCE2 IGSF11 EPHA4 LHX1 IHH

Column: mmc5.xls-Suppl_Table_4A-Primers_for_qPCR
Caption: analysis are provided in the Supplemental Experimental Procedures. Primers and antibodies are listed in **Table S4**  Table S4. Primer Sequences and Antibodies
Genes (32): TTR HNF1B GSC SOX9 CXCR4 EOMES FOXA3 APOA2 SOX2 POU5F1 FOXA2 SOX4 AFP CDX2 FOXA1 ISL1 ALB GATA6 DPP4 SOX17 PDX1 NKX6-2 PBX1 HNF1A GATA4 TBXT ACTB HOXA4 MIXL1 HNF4A HHEX NANOG

Column: mmc5.xls-Suppl_Table_4B-Primers_for_ChIP-qPCR
Caption: analysis are provided in the Supplemental Experimental Procedures. Primers and antibodies are listed in **Table S4**  Table S4. Primer Sequences and Antibodies
Genes (21): KRT18 SOX4 SOX5 DPP4 CDX2 SLC2A2 MEIS1 HOXA4 HNF1B PDX1 PAX2 ONECUT1 LGR5 ALB AFP HHEX KRT4 FOXA1 RFX6 TTR NR5A2

Column: mmc5.xls-Suppl_Table_4C-Antibodies
Caption: analysis are provided in the Supplemental Experimental Procedures. Primers and antibodies are listed in **Table S4**  Table S4. Primer Sequences and Antibodies
Genes (6): FOXA2 SOX17 PDX1 HNF1B AFP SOX9
